Gene lists read by software from the paper's tables and supplementary files (Rummagene). Names were converted to human gene symbols, whatever the organism studied; row order is not kept.

Genes (99): ABCG2, ADGB, ADRA1B, AKR1D1, AMH, APLN, BMPER, CACNA1D, CAP2, CCL2, CCNE2, CENPE, CFAP44, CHAC2, CIP2A, COL12A1, CPA2, DDIAS, DHFR, DHX9, DKK1, DMBT1, DNAJA1, DOK3, DTWD2, DUSP1, EGR1, EIF5AL1, ENC1, ERCC6L, ESCO2, FAABTP, FAM111B, FAM222A, FBXL7, FERRY3, FIRRM, FOSB, FSIP1, H2AC20, HAS2, HAS3, HNRNPM, HSP90AA1, HSPA4L, HSPH1, ID3, IFI6, ILDR2, INTS7, ITGB1BP2, IVL, KBTBD8, KCNB2, KCNC1, KIF15, KIF6, LIPG, MAMLD1, MBNL3, MCM10, MMP16, MMS22L, MNS1, MPDU1, MPHOSPH6, MYBL2, NCAPG, NOG, OAS3, PARM1, PDE4B, PDE4D, PDK1, POLA1, RARRES1, RCBTB2, ROR1, RRM2, SAPCD2, SDC1, SEMA3D, SERPINB8, SLC12A2, SLC25A12, SOAT2, SPAG1, SPC25, SPDL1, SRSF1, SSX2IP, ST6GAL2, STXBP4, SUSD5, TEX261, TXK, WDR17, WDR77, ZWILCH
Column: DataSheet_1.docx-3-Hgnc_symbol

Genes (100): A2ML1, ADGRF5, ADGRG2, ADRA1B, ADRB2, ANGPTL4, ANKRD2, APLN, ASTN1, B3GAT1, BAALC, BDNF, BST2, CADPS, CBR1, CCBE1, CCNYL1, CLGN, COL6A2, CWH43, DDX60, DOK3, DTX3L, EDNRA, ESM1, FGF1, FOLH1, GIPC2, GPAT3, HERC6, HHIPL2, ID1, IFI27, IFI44, IFI44L, IFI6, IFIT1, IFITM1, IL1R2, INSYN2B, IRF7, IRF9, IVL, KCNH3, KLHL14, KRT3, KRT4, KRT78, MCC, MRAP2, MX1, MXRA5, NCAM1, NCCRP1, NOG, NPFFR1, NRXN3, OAS1, OAS2, OAS3, PAK3, PARP14, PARP9, PCDH19, PCOLCE2, PCSK5, PLCB1, PLSCR1, PNOC, PPM1K, PPP1R1A, PRKG1, RAI2, REEP1, RP1, SAMD9, SIAH3, SKAP1, SLC2A9, SLC35F1, SLC8A1, SP110, SPTLC3, STAT1, SYT11, SYT16, SYTL2, THSD7B, TMEM74, TRABD2A, TSHZ2, UPK2, VAV3, VEPH1, WNK3, XAF1, XKR4, ZMYND10, ZNF208, ZNF560
Column: DataSheet_1.docx-4-Hgnc_symbol

Paper: PMC10853425
